Paper: PMC10582009
Source: Rummagene, which extracts columns of genes from supplementary tables. Genes are given as human symbols even where the study used another organism, and not in the table's order.

Column: 42003_2023_5385_MOESM3_ESM.xlsx-Data_5-Unnamed_12
Caption: We improved the previous assembly from Dussex et al.49. (GenBank accession: GCA_0**1**)  Supplementary Data
Genes (1594): A2ML1, AADACL2, AAMP, AARS1, AASDH, AASS, ABCA12, ABCA3, ABCA5, ABCA6, ABCA7, ABCB10, ABCC11, ABCC2, ABCC4, ABCC6, ABCG2, ABL2, ACAT1, ACCSL, ACD, ACIN1, ACKR1, ACOT4, ACOXL, ACSL3, ACSM4, ACTN3, ACTR3, ACVRL1, ACY1, ADAD2, ADAM18, ADAM21, ADAM30, ADAM7, ADAMTS13, ADAMTS18, ADAMTS2, ADAMTS7, ADCY6, ADCYAP1, ADGRE2, ADGRV1, ADIRF, ADORA3, ADRA2A, AFDN, AFG3L2, AFM, AFTPH, AHNAK, AK9, AKNA, AKR1B1, AKR1C4, ALDH16A1, ALG14, ALG3, ALKBH3, ALKBH4, ALOX15B, ALS2CL, AMH, AMPD2, ANAPC1, ANG, ANGEL1, ANGPTL8, ANK2, ANKAR, ANKFY1, ANKLE1, ANKMY2, ANKRD26, ANKRD49, ANKRD50, ANKRD7, ANLN, ANXA3, ANXA5, ANXA9, AOC2, AOC3, AOPEP, APC, APEX1, APMAP, APOB, APOBR, AQP11, AQP3, ARFGAP3, ARFGEF1, ARFGEF3, ARHGAP10, ARHGAP11A, ARHGAP12, ARHGAP22, ARHGAP32, ARHGEF17, ARHGEF28, ARID2, ARID3C, ARK2N, ARL3, ARMC5, ARMH3, ARMH4, ART1, ASAH2, ASAP3, ASB15, ASB18, ASXL3, ATF7, ATF7IP, ATF7IP2, ATG13, ATP10B, ATP13A3, ATP2C1, ATP6V0A1, ATP6V0A2, ATP7B, ATR, ATRIP, ATXN7L1, AUNIP, AURKAIP1, B3GALT1, B3GAT1, B3GNT2, B3GNT4, BAAT, BACE1, BAHCC1, BARD1, BAZ1A, BAZ2A, BAZ2B, BBS9, BCAR3, BCL2A1, BCL2L13, BCL9, BCL9L, BCO1, BEND3, BEST1, BICD1, BICDL2, BICRAL, BIRC2, BLOC1S4, BLTP1, BLZF1, BMS1, BNC1, BNC2, BNIP5, BPI, BRCA2, BRD10, BRDT, BRIX1, BSN, BTBD8, BTN3A3, BUD23, C10orf88, C12orf71, C17orf78, C19orf81, C1orf141, C1orf159, C1orf198, C1orf53, C20orf173, C20orf96, C2CD3, C2orf78, C4A, C4BPB, C5orf34, C6, C6orf136, C6orf163, C7orf25, C7orf57, CA14, CA9, CABYR, CACNA1G, CACNA1I, CACNB1, CACNB3, CAD, CALCOCO1, CALD1, CANT1, CAPN13, CAPN5, CAPRIN2, CAPS2, CASP3, CASP8AP2, CASZ1, CATSPER3, CATSPERB, CATSPERE, CATSPERG, CBFA2T3, CC2D1B, CC2D2A, CCAR2, CCDC149, CCDC158, CCDC170, CCDC171, CCDC180, CCDC183, CCDC187, CCDC30, CCDC69, CCDC70, CCDC89, CCDC97, CCIN, CCNA2, CCNB1, CCNC, CCND1, CCNL2, CCR1, CCRL2, CCSER1, CCSER2, CCT4, CD14, CD22, CD27, CD300E, CD69, CD84, CD8B, CDAN1, CDC42BPA, CDCA2, CDCP1, CDH18, CDH4, CDHR3, CDIN1, CDK2, CDK5RAP2, CDSN, CELSR2, CELSR3, CEMIP, CEMIP2, CENATAC, CEP120, CEP164, CEP170, CEP295, CEP295NL, CEP76, CEP78, CEP83, CERT1, CES1, CES4A, CES5A, CFAP221, CFAP418, CFAP69, CFAP97, CFB, CFH, CHD7, CHFR, CHGB, CHPF, CHST6, CHST9, CHSY1, CIDEA, CILP, CIMAP1D, CIP2A, CISD1, CIT, CIZ1, CLASP1, CLCA2, CLDN4, CLEC14A, CLEC2A, CLGN, CLIC4, CLIP3, CLK2, CLPP, CLSPN, CMA1, CMTM3, CNGA3, CNKSR3, CNN2, CNN3, CNTF, CNTRL, COCH, COG1, COG2, COG3, COL15A1, COL8A2, COLEC10, COMMD1, COMMD2, COMMD8, COMTD1, COPA, COQ8B, COQ9, COX5B, CPAP, CPD, CPEB4, CPLANE1, CPNE4, CPNE6, CPNE8, CPT2, CRACD, CRAMP1, CRB1, CREB3L4, CROCC2, CRYBG2, CRYM, CSF2RB, CSF3R, CSMD1, CSNK1E, CSPG4, CSRNP1, CSTB, CTC1, CTNND1, CTNS, CTR9, CTSG, CTSW, CTTNBP2, CUEDC1, CUL9, CYB5R4, CYP19A1, CYP24A1, CYP2C18, CYP2E1, CYP2U1, CYP7A1, DAB2, DAGLA, DCAF4, DCST1, DDX23, DDX27, DDX46, DDX59, DENND2A, DENND2C, DENND4A, DERA, DFFB, DHRS12, DHRS7, DHRS7B, DHRS7C, DHX34, DHX57, DHX9, DICER1, DIP2C, DIS3L, DISC1, DISP1, DLG1, DLGAP5, DLL3, DLL4, DMBT1, DMTF1, DMXL2, DNAAF2, DNAAF3, DNAH1, DNAH12, DNAH14, DNAH3, DNAH7, DNAJC13, DNASE1L3, DNHD1, DNTTIP2, DOK4, DOK7, DOT1L, DPP9, DPYSL4, DRAP1, DRC11, DSC1, DSE, DSEL, DSG4, DSP, DST, DTHD1, DTX3L, DUOX2, DUSP12, DUSP19, DYNC2H1, EARS2, EBF2, ECPAS, ECSIT, EDC3, EEF1A1, EEF1AKMT3, EEF2, EFCAB13, EFCAB5, EFCAB9, EFHB, EIF2AK3, EIF3A, EIF4A1, EIF4B, ELAVL2, ELL2, ELL3, ELOVL1, ELP2, EMILIN3, EML6, EMSY, ENG, ENGASE, ENKUR, ENOPH1, ENPP7, ENTREP3, EPHB4, EPN3, ERAP2, ERC1, ERCC5, ERCC6, ERICH3, ERICH4, ERMP1, ESCO1, ESPL1, ESPNL, ETFBKMT, EVI2A, EVX2, EXD1, EXD2, EXO1, EXOC1L, EXOC5, EXOG, EXOSC10, EXOSC9, EZR, F2RL2, FAAP100, FABP2, FAF2, FAIM, FAM114A1, FAM135A, FAM161A, FAM162A, FAM186A, FAM186B, FAM204A, FAN1, FANCD2OS, FANCM, FASN, FAT1, FAT3, FAT4, FBXO41, FBXO43, FBXW10, FGA, FGFR4, FGL1, FH, FILIP1, FILIP1L, FKBP6, FLG2, FLT4, FMN1, FNBP1L, FRA10AC1, FRMPD1, FRY, FRYL, FSIP1, FSIP2, FYB2, FZD6, GALC, GALNT5, GAREM2, GAS2L2, GAS6, GAST, GATAD2B, GATM, GBA1, GBP2, GBP6, GCDH, GCM2, GCNT3, GDAP1, GDF10, GDF15, GFOD1, GIMAP5, GIMAP7, GINM1, GINS1, GJA10, GJB4, GJC3, GKN1, GLMN, GLT6D1, GNAI3, GNPDA1, GOLGA1, GOLGA3, GOLGA4, GOLGB1, GON4L, GORASP1, GPAM, GPAT4, GPATCH8, GPC5, GPR149, GPR155, GPR35, GPR65, GPSM1, GPX2, GRID1, GRID2IP, GRK3, GRM2, GRSF1, GRWD1, GTF2F1, GTF2IRD2B, GTF3C1, GUCA2B, GUCY1B1, GZMH, GZMM, H1-5, HAPLN2, HAT1, HAUS5, HCLS1, HCRTR1, HDAC5, HDHD5, HEATR1, HEATR4, HEATR5A, HEATR5B, HEATR6, HECTD1, HELB, HELQ, HEPACAM2, HERC4, HESX1, HHIP, HIPK4, HIVEP2, HJURP, HLX, HMGN2, HNRNPF, HNRNPU, HOXB3, HOXB7, HRH2, HRH3, HRNR, HSD11B1L, HSP90AA1, HSPA6, HTR2B, HTR3A, HTRA4, HYAL1, HYAL2, HYDIN, ICE1, IDE, IGLON5, IGSF3, IGSF8, IL11RA, IL12RB1, IL18R1, IL18RAP, IL1R1, IL1RAP, IL21R, IL22, IL23R, IL33R, IL34, IL4R, IMMT, INF2, ING2, INHBB, INHBC, INMT, INPP1, INPP5J, INSYN2B, IP6K3, IQGAP2, IRAK2, IRAK3, IRF9, IRS1, ITGAE, ITIH4, ITIH5, ITPRIPL2, ITSN1, IVD, IVL, JHY, JMY, KANK1, KASH5, KATNA1, KATNIP, KBTBD13, KBTBD6, KCMF1, KCNJ12, KCNK16, KCNK18, KCNK4, KCNN2, KCTD19, KCTD9, KDM4A, KDM4D, KEAP1, KIAA1217, KIAA2012, KIF11, KIF12, KIF24, KIF27, KLF17, KLHDC1, KLHL27, KLHL30, KLHL31, KLHL33, KLKB1, KLRF2, KLRG1, KLRK1, KMT2C, KMT2D, KNL1, KNTC1, KRABD3, KRT72, KRT74, KRT84, L3HYPDH, LALBA, LAMA1, LAMA2, LAMB3, LAMC3, LCMT1, LCOR, LDHA, LEMD2, LEMD3, LENG8, LENG9, LEO1, LGALS12, LGSN, LHFPL4, LIG1, LIN54, LINGO4, LINS1, LIPG, LIPM, LIPT1, LNPEP, LOXL2, LPIN1, LRBA, LRCH4, LRP1, LRP2, LRP2BP, LRPAP1, LRRC14B, LRRC4, LRRC45, LRRC61, LRRC7, LRRC8B, LRRC8E, LRRD1, LRRIQ1, LRRIQ4, LRRK1, LRRK2, LRRN2, LTA4H, LTBP4, LY6G6C, LY6L, LY75, LYPD6B, LYST, MACC1, MACF1, MADD, MAGI2, MAMDC4, MAP1A, MAP3K5, MAP3K6, MAP3K7, MAP3K8, MAP3K9, MAPK6, MARF1, MARS2, MAT1A, MATR3, MC4R, MC5R, MCM3AP, MCM7, MDH1B, MDM4, MED13, MEIOB, MEP1B, MFAP4, MFSD2B, MGA, MGAT4D, MIA2, MICAL1, MIDEAS, MIDN, MIEF1, MIOS, MIS18BP1, MISO1, MIX23, MLH3, MMP1, MMP12, MMP20, MMRN1, MMRN2, MMUT, MOCOS, MORN3, MOSPD1, MPDZ, MPG, MPL, MPND, MPO, MPP3, MRGPRF, MRI1, MRM3, MROH2B, MRPL14, MRPL22, MRPL30, MRPL41, MRPS27, MRTFB, MSH2, MSH6, MSR1, MSRB3, MSS51, MST1R, MTCL1, MTFMT, MTHFD2, MTIF3, MTMR4, MTMR9, MTNAP1, MTUS1, MTUS2, MUC5B, MUL1, MUTYH, MX2, MYADM, MYBL2, MYBPC2, MYH13, MYH7, MYLK, MYO15A, MYO5B, MYOF, MYOM1, MYPN, MYRF, MYT1L, N4BP1, N4BP2, NAA11, NAF1, NANOG, NAP1L1, NBAS, NBEAL1, NBN, NCAPD3, NCAPH2, NCOA3, NCOA6, NCOA7, NDNF, NDST3, NDUFAF3, NDUFV3, NEBL, NEDD1, NEDD4, NEIL2, NEIL3, NEK4, NEK8, NEU4, NEURL1, NEUROD6, NFATC2IP, NFE2L3, NFKBIZ, NFRKB, NFS1, NFYC, NIBAN1, NIBAN3, NIN, NIP7, NIPBL, NIPSNAP2, NIT1, NKPD1, NKTR, NLN, NLRC4, NLRP14, NLRP2, NLRP3, NMI, NOC2L, NOC3L, NODAL, NOL6, NOL8, NOM1, NOS1AP, NOX4, NPAS1, NPC1, NPC1L1, NPHS1, NPR1, NPSR1, NPY4R, NRCAM, NRIP1, NRP2, NSUN5, NSUN6, NT5C1A, NTMT2, NTNG2, NTSR2, NUDCD3, NUDT16, NUDT5, NUGGC, NUP160, NUP188, NUP210L, NUP35, NWD2, NXPH3, NYNRIN, OAS3, OBI1, OGFOD2, OIP5, OLFM3, OLFML3, OOSP2, OPN4, OR10A4, OR1F1, OR2Z1, OR3A2, OSGEP, OSMR, OTOA, OTOG, OTOGL, OVCH2, OVGP1, OXLD1, OXNAD1, P2RX5, P3H1, P4HA2, PABPN1L, PACRGL, PACSIN3, PAK4, PALD1, PALM2AKAP2, PAPSS2, PARG, PARP14, PARP4, PARP6, PASK, PATJ, PC, PCBP3, PCDH18, PCDH7, PCDHB15, PCDHGA2, PCIF1, PCLO, PCM1, PCNX4, PCSK5, PCSK7, PCTP, PDC, PDCD11, PDGFRA, PDGFRB, PDIA6, PDP1, PDPR, PEG10, PEPD, PER3, PEX26, PFKM, PFN3, PGBD1, PGLYRP1, PGLYRP3, PGM2, PHC1, PHC3, PHF3, PI4K2A, PI4KB, PIAS2, PIEZO2, PIGT, PIGV, PIGW, PIGZ, PIK3C2G, PIK3CB, PIK3CG, PKD1, PKD2L1, PKHD1L1, PKP2, PKP3, PLA2G4E, PLA2R1, PLCB1, PLCD1, PLCE1, PLCH2, PLEC, PLEKHA7, PLEKHG4, PLEKHM1, PLEKHM3, PLG, PLK2, PLOD1, PLP2, PLPPR4, PLTP, PLXNA1, PM20D2, PMPCB, PMS2, PNLDC1, PNPLA5, PNPLA6, PNPLA7, POFUT3, POGZ, POLD1, POLR2M, POLR3F, POM121C, POMGNT2, POMP, POP1, POP7, PPA1, PPA2, PPIE, PPIP5K1, PPM1G, PPM1N, PPOX, PPP1R15B, PPP1R16A, PPP1R21, PPP1R27, PPP1R9A, PPP4R3B, PPP6R3, PPRC1, PRAG1, PRDM10, PRDM12, PRDM2, PRDM4, PRDM5, PRDM8, PREPL, PRF1, PRG3, PRG4, PRIM2, PRKAG3, PRKD2, PRL, PRM3, PRMT2, PRNP, PROC, PROK2, PROX2, PRPF19, PRPF8, PRR30, PRR33, PRRC2A, PRRC2B, PRRC2C, PRSS36, PRSS53, PRSS54, PRX, PSAP, PSD4, PSMA4, PSMC6, PTCH2, PTCHD3, PTCRA, PTER, PTGER2, PTGER4, PTGIS, PTGR2, PTGR3, PTPDC1, PTPN23, PTPRB, PTPRQ, PUM3, PUS1, PWP2, QRFPR, QRICH2, QRSL1, R3HCC1L, RAB11FIP2, RAD51AP2, RAG2, RALBP1, RALGAPA1, RALGAPB, RAN, RANBP2, RANBP6, RAPGEF6, RAPH1, RARRES1, RASAL3, RASGEF1C, RASGRF1, RASSF8, RBM15B, RBM25, RBM44, RBMXL2, RBSN, RDH11, RECQL4, RELCH, REN, REV1, RFC4, RFT1, RFTN2, RGL3, RGS18, RHBDF2, RHBDL1, RHEBL1, RHOBTB1, RHOQ, RIMS3, RIOX2, RMP64, RNASE10, RNASE7, RNASE9, RNASEL, RNF130, RNF40, RNF7, RNLS, RNMT, ROBO1, RP1, RPGRIP1, RPGRIP1L, RPL10, RPL10A, RPL14, RPL18, RPL26L1, RPL31, RPL35A, RPLP0, RPS24, RPUSD1, RPUSD2, RRM2, RRP15, RSAD2, RSBN1, RSPH1, RSPH10B, RSPH3, RSRP1, RTF1, RTKN, RTN4, RUMY1, RUSF1, RXFP3, RYR2, SAA4, SACK1H, SAMD11, SAMD3, SAMD7, SBF1, SCNN1G, SCP2, SCUBE3, SDF4, SDSL, SEC11C, SEC16A, SEC22B, SEC23B, SEC24D, SEMA4A, SENP1, SENP5, SENP6, SERINC4, SERPINB7, SERPINF1, SESN2, SETD5, SETD6, SETDB2, SETX, SEZ6L2, SFR1, SFTPB, SFTPD, SGO2, SGTB, SH2B1, SH3D19, SH3GL1, SH3YL1, SHANK1, SHC1, SHD, SHKBP1, SHLD2, SHOC2, SHPRH, SIDT1, SIDT2, SIPA1, SIRT1, SIRT3, SIRT4, SLC15A2, SLC16A7, SLC17A3, SLC18A2, SLC22A10, SLC22A5, SLC24A1, SLC25A27, SLC25A35, SLC25A40, SLC25A51, SLC26A7, SLC28A3, SLC30A9, SLC33A2, SLC36A1, SLC38A11, SLC38A6, SLC39A12, SLC41A3, SLC45A1, SLC4A3, SLC50A1, SLC5A11, SLC5A4, SLC67A2, SLC6A5, SLC6A6, SLC7A13, SLC9A5, SLC9C1, SLCO1B3, SLF2, SLITRK5, SMARCA4, SMARCC2, SMG5, SMG6, SMG9, SMIM15, SMPDL3A, SNED1, SNRNP200, SNRNP27, SNRPG, SNX17, SNX25, SNX5, SOCS4, SOD2, SORBS1, SOX9, SPAG16, SPAG4, SPATA31D1, SPATA31H1, SPC25, SPECC1, SPG11, SPHKAP, SPICE1, SPINK5, SPINT1, SPMAP2L, SPMIP10, SPMIP7, SPNS3, SPO11, SPOCD1, SPTBN5, SREBF2, SRFBP1, SSX2IP, STAG3, STARD13, STARD9, STEAP3, STEAP4, STING1, STK25, STOML3, STRAP, STRBP, STYXL1, SULT1C4, SUPT7L, SUSD2, SYCP1, SYK, SYNDIG1L, SYT10, SYTL1, SYTL2, TACSTD2, TADA2A, TAF4B, TARBP1, TARM1, TARP, TARS1, TARS3, TAS1R1, TAS1R2, TAS1R3, TAS2R10, TBC1D16, TBC1D2B, TBC1D31, TBCC, TBCK, TBKBP1, TBX3, TBX4, TBXAS1, TCF12, TCF20, TCHHL1, TCN2, TCOF1, TCP11L1, TCP11L2, TCTN1, TDP1, TDRD15, TDRD3, TDRD6, TEAD3, TEDC2, TEKT2, TEKT3, TEP1, TEPSIN, TEX47, TF, TGM1, TGS1, THADA, THAP5, THEM5, THG1L, THNSL1, THNSL2, TIMM10, TIMM21, TIMM44, TJP3, TLR10, TLR5, TLR6, TMC5, TMCO5A, TMEM117, TMEM131, TMEM132A, TMEM175, TMEM200B, TMEM221, TMEM38B, TMEM62, TMEM67, TMEM94, TMF1, TMPO, TMPRSS11A, TNFAIP1, TNFRSF19, TNFRSF1B, TNFRSF8, TNFSF10, TNKS, TNRC6A, TOB2, TOE1, TOGARAM1, TOMM40L, TONSL, TOPAZ1, TOPORS, TOR2A, TP53, TP53I11, TPBG, TPI1, TPO, TPRG1, TPRG1L, TRABD2B, TRAIP, TRANK1, TRERF1, TRIM31, TRIM64, TRIM68, TRIM69, TRIM7, TRIP11, TRMT1, TROAP, TRPM2, TRPM5, TSBP1, TSC1, TSC22D2, TSEN2, TSHR, TSLIG3C, TSPAN16, TSPOAP1, TTC21A, TTC38, TTC39A, TTC4, TTC7A, TUBGCP5, TULP2, TUT4, UACA, UBA2, UBAP2, UBD, UBE2V2, UBLCP1, UBOX5, UBR3, UEVLD, UFL1, UGDH, UGT1A6, UGT2A1, UGT2B4, UGT8, UMOD, UMODL1, UNC45B, UNKL, UQCRB, URB1, URI1, URM1, USO1, USP1, USP10, USP16, USP2, USP21, USP33, USP36, USP42, UTP18, UTRN, VARS2, VCAM1, VCAN, VDAC3, VEPH1, VN1R1, VNN2, VPS11, VPS16, VPS37A, VPS51, VSIG10L, VSX1, VWA5B2, WDFY2, WDR41, WDR72, WDR76, WDR87, WIF1, WRN, WWC1, WWP1, XAB2, XBP1, XIRP1, XRRA1, YARS2, YLPM1, YTHDC1, ZAN, ZBTB22, ZBTB24, ZC2HC1C, ZC3H8, ZC3HC1, ZCCHC4, ZDHHC19, ZDHHC7, ZEB1, ZFC3H1, ZFHX3, ZFP36L2, ZFYVE16, ZGPAT, ZHX3, ZIC1, ZMYM2, ZMYM4, ZNF112, ZNF12, ZNF169, ZNF174, ZNF181, ZNF211, ZNF217, ZNF274, ZNF280B, ZNF280D, ZNF324, ZNF407, ZNF423, ZNF461, ZNF518A, ZNF526, ZNF541, ZNF599, ZNF609, ZNF641, ZNF646, ZNF768, ZNF772, ZNF800, ZNF814, ZNF829, ZNF831, ZNFX1, ZNHIT2, ZNHIT6, ZNRF2, ZRANB3, ZSCAN16, ZSCAN23, ZSWIM4, ZSWIM9

Column: 42003_2023_5385_MOESM3_ESM.xlsx-Data_6-Unnamed_1
Caption: We improved the previous assembly from Dussex et al.49. (GenBank accession: GCA_0**1**)  Supplementary Data
Genes (1451): A2ML1, AAMP, AARS1, AASDH, AASS, ABCA12, ABCA3, ABCA5, ABCA6, ABCA7, ABCC2, ABCC4, ABCC6, ABL2, ACAT1, ACCSL, ACIN1, ACKR1, ACOT4, ACOXL, ACSL3, ACSM4, ACTN3, ACTR3, ACVRL1, ACY1, ADAD2, ADAM18, ADAM21, ADAM7, ADAMTS13, ADAMTS18, ADAMTS2, ADCY6, ADCYAP1, ADGRE2, ADGRV1, ADIRF, ADORA3, AFDN, AFG3L2, AFM, AFTPH, AHNAK, AK9, AKNA, AKR1B1, AKR1C4, ALDH16A1, ALG14, ALG3, ALKBH3, ALOX15B, ALS2CL, AMH, AMPD2, ANAPC1, ANG, ANGEL1, ANGPTL8, ANK2, ANKAR, ANKFY1, ANKMY2, ANKRD26, ANKRD49, ANKRD50, ANKRD7, ANLN, ANXA3, ANXA5, AOC2, AOC3, AOPEP, APC, APEX1, APMAP, APOB, APOBR, AQP11, AQP3, ARFGAP3, ARFGEF1, ARFGEF3, ARHGAP10, ARHGAP12, ARHGAP22, ARHGAP32, ARHGEF17, ARHGEF28, ARID2, ARID3C, ARK2N, ARL3, ARMC5, ARMH3, ARMH4, ART1, ASAH2, ASAP3, ASB15, ASB18, ASXL3, ATF7IP2, ATG13, ATP10B, ATP13A3, ATP2C1, ATP6V0A1, ATP6V0A2, ATP7B, ATR, ATXN7L1, AUNIP, B3GALT1, B3GAT1, B3GNT2, BAAT, BACE1, BAZ1A, BAZ2A, BAZ2B, BBS9, BCAR3, BCL2A1, BCL2L13, BCL9, BCL9L, BCO1, BEND3, BEST1, BICD1, BICDL2, BICRAL, BIRC2, BLTP1, BLZF1, BMS1, BNC1, BNC2, BPI, BRCA2, BRD10, BRDT, BRIX1, BSN, BTBD8, BTN3A3, BUD23, C10orf88, C12orf71, C17orf78, C1orf141, C1orf159, C1orf198, C1orf53, C20orf173, C20orf96, C2CD3, C2orf78, C4A, C4BPB, C5orf34, C6, C6orf136, C6orf163, C7orf25, C7orf57, CA14, CA9, CABYR, CACNA1I, CACNB1, CACNB3, CAD, CALCOCO1, CAPN13, CAPN5, CAPRIN2, CAPS2, CASP3, CASP8AP2, CASZ1, CATSPER3, CATSPERB, CATSPERE, CATSPERG, CBFA2T3, CC2D1B, CC2D2A, CCAR2, CCDC149, CCDC158, CCDC170, CCDC171, CCDC180, CCDC183, CCDC187, CCDC30, CCDC70, CCDC89, CCDC97, CCIN, CCNA2, CCNB1, CCNC, CCND1, CCNL2, CCR1, CCRL2, CCSER1, CCT4, CD14, CD22, CD27, CD69, CD84, CD8B, CDAN1, CDC42BPA, CDCA2, CDCP1, CDH18, CDH4, CDHR3, CDIN1, CDK2, CDK5RAP2, CDSN, CELSR2, CELSR3, CEMIP, CENATAC, CEP120, CEP164, CEP170, CEP295, CEP295NL, CEP76, CEP78, CEP83, CERT1, CES1, CES4A, CES5A, CFAP221, CFAP418, CFAP69, CFB, CFH, CHD7, CHFR, CHPF, CHST6, CHST9, CHSY1, CIDEA, CILP, CIMAP1D, CIP2A, CISD1, CIT, CIZ1, CLASP1, CLCA2, CLDN4, CLEC14A, CLEC2A, CLGN, CLIC4, CLIP3, CLK2, CLSPN, CMA1, CNGA3, CNKSR3, CNN2, CNN3, CNTF, CNTRL, COCH, COG1, COG2, COG3, COL15A1, COLEC10, COMMD1, COMMD2, COMMD8, COMTD1, COPA, COQ8B, COQ9, COX5B, CPAP, CPD, CPEB4, CPLANE1, CPNE4, CPNE6, CPNE8, CPT2, CRACD, CRAMP1, CRB1, CREB3L4, CRYBG2, CRYM, CSF2RB, CSF3R, CSMD1, CSNK1E, CSPG4, CSTB, CTC1, CTNND1, CTNS, CTR9, CTSW, CTTNBP2, CUL9, CYB5R4, CYP19A1, CYP24A1, CYP2C18, CYP2E1, CYP2U1, CYP7A1, DAB2, DAGLA, DCAF4, DCST1, DDX23, DDX27, DDX59, DENND2C, DENND4A, DERA, DFFB, DHRS12, DHRS7, DHRS7B, DHRS7C, DHX34, DHX57, DHX9, DICER1, DIP2C, DIS3L, DISC1, DISP1, DLG1, DLGAP5, DLL3, DLL4, DMBT1, DMTF1, DMXL2, DNAAF2, DNAAF3, DNAH1, DNAH12, DNAH14, DNAH3, DNAH7, DNAJC13, DNASE1L3, DNHD1, DNTTIP2, DOK4, DOK7, DOT1L, DPP9, DPYSL4, DRAP1, DRC11, DSC1, DSE, DSEL, DSG4, DSP, DST, DTHD1, DUOX2, DUSP12, DUSP19, DYNC2H1, EARS2, EBF2, ECPAS, ECSIT, EDC3, EEF1AKMT3, EEF2, EFCAB13, EFCAB5, EFCAB9, EFHB, EIF2AK3, EIF3A, EIF4A1, EIF4B, ELAVL2, ELL2, ELL3, ELOVL1, ELP2, EMILIN3, EML6, EMSY, ENG, ENGASE, ENKUR, ENOPH1, ENPP7, ENTREP3, EPHB4, EPN3, ERAP2, ERC1, ERCC5, ERCC6, ERICH3, ERICH4, ERMP1, ESCO1, ESPL1, ESPNL, ETFBKMT, EVI2A, EVX2, EXD1, EXD2, EXO1, EXOC1L, EXOC5, EXOG, EXOSC10, EXOSC9, EZR, F2RL2, FAAP100, FABP2, FAF2, FAIM, FAM114A1, FAM135A, FAM161A, FAM162A, FAM186B, FAM204A, FAN1, FANCD2OS, FANCM, FAT1, FAT3, FAT4, FBXO41, FBXO43, FBXW10, FGA, FGFR4, FH, FILIP1, FILIP1L, FKBP6, FLG2, FLT4, FMN1, FNBP1L, FRA10AC1, FRY, FRYL, FSIP1, FSIP2, FYB2, FZD6, GALC, GALNT5, GAREM2, GAS6, GAST, GATAD2B, GATM, GBA1, GBP2, GBP6, GCDH, GCM2, GCNT3, GDF10, GDF15, GFOD1, GIMAP5, GIMAP7, GINM1, GINS1, GJA10, GJB4, GJC3, GKN1, GLMN, GNAI3, GNPDA1, GOLGA1, GOLGA3, GOLGA4, GOLGB1, GORASP1, GPAM, GPAT4, GPATCH8, GPC5, GPR149, GPR155, GPR35, GPR65, GPSM1, GPX2, GRID1, GRID2IP, GRK3, GRM2, GRSF1, GRWD1, GTF2F1, GTF2IRD2B, GUCA2B, GUCY1B1, GZMH, GZMM, H1-5, HAPLN2, HAUS5, HCLS1, HCRTR1, HDAC5, HEATR4, HEATR5A, HEATR5B, HEATR6, HECTD1, HELB, HELQ, HEPACAM2, HERC4, HHIP, HIPK4, HIVEP2, HJURP, HLX, HNRNPF, HNRNPU, HOXB3, HOXB7, HRH2, HRH3, HRNR, HSD11B1L, HSP90AA1, HSPA6, HTR2B, HTR3A, HTRA4, HYAL2, HYDIN, ICE1, IDE, IGSF8, IL11RA, IL12RB1, IL18R1, IL18RAP, IL1R1, IL1RAP, IL21R, IL22, IL23R, IL33R, IL34, IL4R, IMMT, INF2, ING2, INHBB, INHBC, INMT, INPP1, INPP5J, INSYN2B, IP6K3, IQGAP2, IRAK2, IRAK3, IRF9, IRS1, ITGAE, ITIH5, ITPRIPL2, ITSN1, IVD, IVL, JHY, JMY, KANK1, KASH5, KATNA1, KATNIP, KBTBD13, KBTBD6, KCMF1, KCNJ12, KCNK16, KCNK18, KCNK4, KCNN2, KCTD19, KDM4A, KDM4D, KEAP1, KIAA2012, KIF11, KIF12, KIF27, KLF17, KLHL27, KLHL31, KLHL33, KLKB1, KLRF2, KLRG1, KLRK1, KMT2C, KMT2D, KNL1, KNTC1, KRABD3, KRT84, L3HYPDH, LALBA, LAMA1, LAMA2, LAMB3, LCMT1, LCOR, LDHA, LEMD3, LENG8, LENG9, LEO1, LGSN, LHFPL4, LIG1, LIN54, LINGO4, LINS1, LIPG, LIPM, LIPT1, LNPEP, LOXL2, LPIN1, LRBA, LRCH4, LRP1, LRP2BP, LRPAP1, LRRC14B, LRRC4, LRRC45, LRRC7, LRRC8E, LRRD1, LRRIQ1, LRRIQ4, LRRK1, LRRK2, LRRN2, LTA4H, LTBP4, LY6G6C, LY6L, LY75, LYPD6B, LYST, MACC1, MADD, MAGI2, MAMDC4, MAP1A, MAP3K5, MAP3K6, MAP3K7, MAP3K8, MAPK6, MARF1, MARS2, MAT1A, MATR3, MC4R, MC5R, MCM7, MDH1B, MDM4, MED13, MEIOB, MEP1B, MFAP4, MFSD2B, MGA, MGAT4D, MIA2, MICAL1, MIDEAS, MIDN, MIEF1, MIOS, MIS18BP1, MISO1, MIX23, MLH3, MMP1, MMP12, MMP20, MMRN1, MMRN2, MMUT, MOCOS, MORN3, MOSPD1, MPDZ, MPG, MPL, MPO, MPP3, MRGPRF, MRI1, MRM3, MROH2B, MRPL14, MRPL22, MRPL30, MRPL41, MRPS27, MRTFB, MSH2, MSH6, MSR1, MSRB3, MSS51, MST1R, MTCL1, MTFMT, MTHFD2, MTIF3, MTMR4, MTMR9, MTNAP1, MTUS1, MTUS2, MUC5B, MUL1, MX2, MYADM, MYBL2, MYBPC2, MYH13, MYH7, MYLK, MYO15A, MYO5B, MYOF, MYOM1, MYPN, MYRF, MYT1L, N4BP1, N4BP2, NAA11, NAF1, NAP1L1, NBAS, NBEAL1, NBN, NCAPD3, NCAPH2, NCOA3, NCOA6, NCOA7, NDNF, NDUFV3, NEBL, NEDD1, NEDD4, NEIL2, NEIL3, NEK8, NEU4, NEURL1, NEUROD6, NFATC2IP, NFE2L3, NFKBIZ, NFRKB, NFS1, NFYC, NIBAN1, NIBAN3, NIN, NIP7, NIPBL, NIPSNAP2, NIT1, NKPD1, NKTR, NLN, NLRC4, NLRP14, NLRP2, NLRP3, NMI, NOC2L, NOC3L, NODAL, NOL6, NOL8, NOM1, NOS1AP, NOX4, NPAS1, NPC1, NPC1L1, NPHS1, NPR1, NPSR1, NPY4R, NRCAM, NRIP1, NRP2, NSUN5, NSUN6, NT5C1A, NTMT2, NTNG2, NTSR2, NUDCD3, NUDT16, NUDT5, NUGGC, NUP160, NUP188, NUP210L, NUP35, NWD2, NXPH3, NYNRIN, OAS3, OBI1, OGFOD2, OIP5, OLFM3, OLFML3, OPN4, OR10A4, OR1F1, OR2Z1, OR3A2, OSGEP, OSMR, OTOA, OTOGL, OVCH2, OVGP1, OXLD1, OXNAD1, P2RX5, P3H1, P4HA2, PABPN1L, PACRGL, PACSIN3, PAK4, PALD1, PALM2AKAP2, PAPSS2, PARG, PARP14, PARP4, PARP6, PASK, PATJ, PC, PCBP3, PCDH18, PCDH7, PCDHB15, PCDHGA2, PCIF1, PCLO, PCM1, PCNX4, PCSK5, PCSK7, PCTP, PDC, PDCD11, PDGFRA, PDGFRB, PDIA6, PDP1, PDPR, PEG10, PEPD, PER3, PEX26, PFKM, PFN3, PGLYRP1, PGLYRP3, PHC1, PHC3, PHF3, PI4K2A, PI4KB, PIEZO2, PIGT, PIGV, PIGW, PIGZ, PIK3C2G, PIK3CB, PIK3CG, PKD2L1, PKHD1L1, PKP2, PKP3, PLA2G4E, PLA2R1, PLCD1, PLCE1, PLEC, PLEKHA7, PLEKHG4, PLEKHM1, PLEKHM3, PLG, PLOD1, PLP2, PLTP, PLXNA1, PM20D2, PMPCB, PMS2, PNPLA5, PNPLA6, PNPLA7, POFUT3, POGZ, POLD1, POLR3F, POM121C, POMGNT2, POMP, POP1, POP7, PPA1, PPA2, PPIE, PPIP5K1, PPM1G, PPM1N, PPP1R15B, PPP1R16A, PPP1R21, PPP1R27, PPP1R9A, PPP4R3B, PPP6R3, PPRC1, PRDM10, PRDM12, PRDM2, PRDM4, PRDM5, PREPL, PRG3, PRG4, PRIM2, PRKAG3, PRKD2, PRL, PRM3, PRNP, PROK2, PROX2, PRPF19, PRPF8, PRR30, PRR33, PRRC2A, PRRC2B, PRRC2C, PRSS36, PRSS53, PRSS54, PRX, PSAP, PSD4, PSMA4, PSMC6, PTCH2, PTCHD3, PTCRA, PTER, PTGER2, PTGER4, PTGIS, PTGR2, PTGR3, PTPDC1, PTPRB, PTPRQ, PUM3, PUS1, PWP2, QRFPR, QRICH2, QRSL1, R3HCC1L, RAB11FIP2, RAD51AP2, RAG2, RALBP1, RALGAPA1, RALGAPB, RAN, RANBP2, RANBP6, RAPGEF6, RAPH1, RARRES1, RASAL3, RASGEF1C, RASGRF1, RASSF8, RBM15B, RBM25, RBM44, RBMXL2, RBSN, RDH11, RECQL4, RELCH, REN, REV1, RFC4, RFT1, RFTN2, RGL3, RGS18, RHBDF2, RHBDL1, RHEBL1, RHOBTB1, RHOQ, RIMS3, RIOX2, RMP64, RNASE10, RNASE7, RNASE9, RNASEL, RNF130, RNF40, RNF7, RNLS, RNMT, ROBO1, RP1, RPGRIP1, RPGRIP1L, RPL10, RPL10A, RPL14, RPL18, RPL31, RPL35A, RPLP0, RPS24, RPUSD1, RPUSD2, RRM2, RRP15, RSAD2, RSBN1, RSPH10B, RSPH3, RSRP1, RTF1, RTN4, RUMY1, RUSF1, RXFP3, RYR2, SAA4, SACK1H, SAMD11, SAMD3, SAMD7, SBF1, SDF4, SDSL, SEC11C, SEC16A, SEC22B, SEC23B, SEC24D, SEMA4A, SENP1, SENP5, SENP6, SERINC4, SERPINF1, SESN2, SETD5, SETD6, SETDB2, SETX, SEZ6L2, SFR1, SFTPD, SGO2, SGTB, SH2B1, SH3D19, SH3GL1, SH3YL1, SHANK1, SHC1, SHD, SHKBP1, SHLD2, SHPRH, SIDT1, SIDT2, SIPA1, SIRT1, SIRT3, SIRT4, SLC15A2, SLC16A7, SLC17A3, SLC18A2, SLC22A10, SLC22A5, SLC24A1, SLC25A27, SLC25A35, SLC25A40, SLC25A51, SLC26A7, SLC28A3, SLC33A2, SLC36A1, SLC38A11, SLC38A6, SLC39A12, SLC41A3, SLC45A1, SLC4A3, SLC50A1, SLC5A4, SLC67A2, SLC6A5, SLC6A6, SLC7A13, SLC9A5, SLC9C1, SLCO1B3, SLF2, SLITRK5, SMARCA4, SMARCC2, SMG6, SMG9, SMPDL3A, SNED1, SNRNP200, SNRPG, SNX17, SNX25, SNX5, SOCS4, SOD2, SORBS1, SOX9, SPAG16, SPAG4, SPATA31D1, SPATA31H1, SPC25, SPECC1, SPG11, SPHKAP, SPINK5, SPINT1, SPMAP2L, SPMIP10, SPNS3, SPO11, SPTBN5, SREBF2, SRFBP1, SSX2IP, STAG3, STARD13, STARD9, STEAP3, STEAP4, STK25, STOML3, STRAP, STRBP, STYXL1, SULT1C4, SUPT7L, SUSD2, SYCP1, SYK, SYNDIG1L, SYT10, SYTL1, SYTL2, TACSTD2, TADA2A, TAF4B, TARBP1, TARM1, TARP, TARS1, TARS3, TAS1R1, TAS1R2, TAS1R3, TAS2R10, TBC1D2B, TBC1D31, TBCC, TBCK, TBKBP1, TBX3, TBX4, TBXAS1, TCF12, TCF20, TCN2, TCOF1, TCP11L1, TCP11L2, TCTN1, TDP1, TDRD15, TDRD3, TDRD6, TEAD3, TEDC2, TEKT3, TEP1, TEPSIN, TEX47, TF, TGM1, TGS1, THADA, THEM5, THG1L, THNSL1, THNSL2, TIMM10, TIMM21, TIMM44, TJP3, TLR10, TLR5, TLR6, TMC5, TMCO5A, TMEM117, TMEM131, TMEM132A, TMEM200B, TMEM221, TMEM38B, TMEM62, TMEM67, TMEM94, TMF1, TMPO, TMPRSS11A, TNFAIP1, TNFRSF19, TNFRSF1B, TNFSF10, TNKS, TOB2, TOE1, TOMM40L, TONSL, TOPAZ1, TOPORS, TOR2A, TP53, TP53I11, TPBG, TPI1, TPO, TPRG1, TPRG1L, TRAIP, TRANK1, TRERF1, TRIM31, TRIM64, TRIM68, TRIM69, TRIM7, TRIP11, TROAP, TRPM2, TRPM5, TSBP1, TSC1, TSC22D2, TSEN2, TSHR, TSLIG3C, TSPAN16, TSPOAP1, TTC21A, TTC39A, TTC4, TTC7A, TUBGCP5, TULP2, UACA, UBA2, UBAP2, UBD, UBE2V2, UBLCP1, UBOX5, UBR3, UFL1, UGDH, UGT1A6, UGT2A1, UGT2B4, UGT8, UMODL1, UNC45B, UNKL, UQCRB, URB1, URI1, URM1, USO1, USP1, USP16, USP2, USP21, USP33, USP36, USP42, UTP18, UTRN, VARS2, VCAM1, VCAN, VEPH1, VN1R1, VNN2, VPS11, VPS16, VPS51, VSIG10L, VSX1, VWA5B2, WDFY2, WDR41, WDR87, WIF1, WRN, WWC1, WWP1, XAB2, XBP1, XIRP1, XRRA1, YARS2, YTHDC1, ZAN, ZBTB22, ZBTB24, ZC2HC1C, ZC3H8, ZC3HC1, ZCCHC4, ZDHHC19, ZEB1, ZFC3H1, ZFHX3, ZFP36L2, ZFYVE16, ZGPAT, ZHX3, ZIC1, ZMYM4, ZNF112, ZNF12, ZNF169, ZNF174, ZNF181, ZNF211, ZNF280B, ZNF280D, ZNF324, ZNF407, ZNF423, ZNF461, ZNF518A, ZNF526, ZNF541, ZNF599, ZNF609, ZNF641, ZNF646, ZNF768, ZNF772, ZNF800, ZNF814, ZNF829, ZNF831, ZNFX1, ZNHIT2, ZNHIT6, ZNRF2, ZRANB3, ZSCAN16, ZSCAN23, ZSWIM4, ZSWIM9

Column: 42003_2023_5385_MOESM3_ESM.xlsx-Data_9-Unnamed_1
Caption: We improved the previous assembly from Dussex et al.49. (GenBank accession: GCA_0**1**)  Supplementary Data
Genes (306): AASDH, AASS, ACACB, ACP4, ACTN4, ADAM33, ADAMTS7, ADCY7, AGL, AGPAT5, ANAPC4, ANO2, ANP32A, ANXA3, AOAH, APIP, APLNR, ARFGEF3, ARHGEF3, ARID5A, ARL5C, ARPC3, ATP13A1, ATP2C1, ATPSCKMT, BNIP3L, BRINP3, BTF3, C5AR2, C8orf88, CA10, CACNA1A, CAPN12, CAV2, CCDC158, CCDC39, CCDC9, CCT5, CD2, CD200, CD44, CD59, CDH12, CDH20, CEP83, CFAP45, CHRNG, CKAP5, CLDN25, CLEC4G, CLGN, CLIP1, CLTC, CMBL, CMPK2, CNGB1, CNIH3, CNOT6, CNTN3, COMMD6, COPRS, COQ8B, CORIN, CORO2B, CP, CTNND2, CYLD, DAZAP1, DCAF4, DHX34, DIP2A, DLGAP3, DMXL1, DNAAF9, DNAH14, DNAJA1, DNAJC25, DNHD1, DNMBP, DNTTIP2, DUSP23, DYNC2LI1, EIF4B, EIF4E2, EIF5, ERMAP, ESR1, EWSR1, EXOC6B, EZH2, FAM178B, FAM47E, FBXW9, FCER2, FCRL6, FTL, GALNTL5, GAMT, GFRA4, GLO1, GLRX2, GLYAT, GMIP, GMNC, GNG14, GPR39, GRAMD2B, GUCA1C, HDAC9, HEATR3, HEXA, HIVEP1, HMGN1, HNRNPL, HPS3, HPS5, HSD17B2, HSPB9, HTR3A, HTR3B, ID4, IGF2BP2, IGFBP6, IL1RAP, IL4, INAFM1, INPP5K, ITPKC, KAT2A, KCNH4, KCTD21, KIF26A, KIF3A, KIR3DL1, KLHL5, KLK1, KLK15, KLK6, KNDC1, KRABD3, KRABD5, KRT27, KRT80, KRT82, KRT84, KRT85, LARP1, LGALS4, LGALS7, LGALSL, LIPH, LMNTD1, LRIF1, LYPD1, M6PR, MASP1, MAZ, MBD1, MCEMP1, MCTP1, MEIS3, METTL14, MGAT5, MISFA, MME, MT-ATP6, MTMR8, MYLK4, MYO1B, NCAPH, NDFIP2, NDUFB1, NDUFS7, NEURL3, NKD1, NOA1, NUDT14, OPALIN, OR4D5, OR6M1, OR9A4, PAICS, PATJ, PDHX, PELI1, PHACTR1, PIK3R5, PLEKHH2, PLLP, PLSCR4, PNMA8A, POLR1F, PPAT, PPP1R12B, PPP2R2A, PPP5C, PRKCB, PRMT5, PRPF8, PRSS12, PRSS56, PTGFR, PTPN18, PTPN3, PTTG1IP, PWWP3A, RAB3C, RAB5C, RAD23B, RAG1, RASGEF1B, RBM23, RERE, REST, RETN, RETREG1, REXO2, RGL4, RGS1, RHOF, RNF225, RNPS1, RO60, RPL10, RPL9, RPS16, RPS21, RSAD2, RSL1D1, RTTN, RYR2, S100B, SAA1, SCARF1, SCN8A, SCNN1G, SCOC, SENP2, SETD2, SH2D7, SHOC1, SIGLEC1, SLAMF8, SLC23A2, SLC27A5, SLC29A2, SLC38A6, SLC43A2, SNED1, SPATA31A1, SPIDR, SPRYD3, SPTY2D1, SRI, SUMO3, SUPT5H, SYNE1, SYNE2, TBC1D2B, TBC1D9, TENT5C, TEP1, TEX101, TFB1M, TFEC, TM4SF18, TMEM176A, TMEM176B, TMEM202, TMEM64, TNNT3, TNPO2, TNS2, TOPAZ1, TRAF6, TRAM1L1, TRIR, TRPC4, TRPM1, TRRAP, UCP1, UEVLD, UQCRB, USP35, VAPA, VEPH1, VN1R4, VTCN1, WDR83, XAGE2, XKR5, ZFR, ZFYVE1, ZKSCAN7, ZNF132, ZNF324, ZNF326, ZNF581, ZNF582, ZNF583, ZNF584, ZNF667, ZNF705D, ZNF786, ZP4, ZW10

Column: 42003_2023_5385_MOESM3_ESM.xlsx-Data_10-Supplementary_Data_10_Gene_attributes_for_the_candidate_outlier_genes_in_moose_using_the_mammalian_phenotype_option
Caption: We improved the previous assembly from Dussex et al.49. (GenBank accession: GCA_0**1**)  Supplementary Data
Genes (310): AASDH, AASS, ACACB, ACP4, ACTN4, ADAM33, ADAMTS7, ADCY7, AGL, AGPAT5, ANAPC4, ANO2, ANP32A, ANXA3, AOAH, APIP, APLNR, ARFGEF3, ARHGEF3, ARID5A, ARL5C, ARPC3, ATP13A1, ATP2C1, ATPSCKMT, BNIP3L, BRINP3, BTF3, C5AR2, C8orf88, CA10, CACNA1A, CAPN12, CAV2, CCDC158, CCDC39, CCDC9, CCT5, CD2, CD200, CD44, CD59, CDH12, CDH20, CEP83, CFAP45, CHRNG, CKAP5, CLDN25, CLEC4G, CLGN, CLIP1, CLTC, CMBL, CMPK2, CNGB1, CNIH3, CNOT6, CNTN3, COMMD6, COPRS, COQ8B, CORIN, CORO2B, CP, CTNND2, CYLD, DAZAP1, DCAF4, DHX34, DIP2A, DLGAP3, DMXL1, DNAAF9, DNAH14, DNAJA1, DNAJC25, DNHD1, DNMBP, DNTTIP2, DUSP23, DYNC2LI1, EIF4B, EIF4E2, EIF5, ELMO1, ERMAP, ESR1, EWSR1, EXOC6B, EZH2, FAM178B, FAM47E, FBXW9, FCER2, FCRL6, FTL, GALNTL5, GAMT, GFRA4, GLO1, GLRX2, GLYAT, GMIP, GMNC, GNG14, GPR39, GRAMD2B, GUCA1C, HDAC9, HEATR3, HEXA, HIVEP1, HMGN1, HNRNPL, HPS3, HPS5, HSD17B2, HSPB9, HTR3A, HTR3B, ID4, IGF2BP2, IGFBP6, IL1RAP, IL4, INAFM1, INPP5K, ITPKC, KAT2A, KCNH4, KCTD21, KIF26A, KIF3A, KIR3DL1, KLHL5, KLK1, KLK15, KLK6, KNDC1, KRABD3, KRABD5, KRT27, KRT80, KRT82, KRT84, KRT85, LARP1, LGALS4, LGALS7, LGALSL, LIPH, LMNTD1, LRIF1, LYPD1, M6PR, MASP1, MAZ, MBD1, MCEMP1, MCTP1, MEIS3, METTL14, MGAT5, MISFA, MME, MT-ATP6, MTMR8, MYLK4, MYO1B, NCAPH, NDFIP2, NDUFB1, NDUFS7, NEURL3, NKD1, NOA1, NUDT14, OPALIN, OR4D5, OR6M1, OR9A4, PAICS, PATJ, PDHX, PELI1, PHACTR1, PIK3R5, PLEKHH2, PLLP, PLSCR4, PNMA8A, POLR1F, PPAT, PPP1R12B, PPP2R2A, PPP5C, PRKCB, PRMT5, PRPF8, PRSS12, PRSS56, PTGFR, PTPN18, PTPN3, PTTG1IP, PWWP3A, RAB3C, RAB5C, RAD23B, RAG1, RASGEF1B, RBM23, RERE, REST, RETN, RETREG1, REXO2, RGL4, RGS1, RHOF, RNF225, RNPS1, RO60, RPL10, RPL9, RPS16, RPS21, RSAD2, RSL1D1, RTTN, RYR2, S100B, SAA1, SCARF1, SCN8A, SCNN1G, SCOC, SENP2, SETD2, SH2D7, SHOC1, SIGLEC1, SLAMF8, SLC23A2, SLC27A5, SLC29A2, SLC38A6, SLC43A2, SNED1, SPATA31A1, SPIDR, SPRYD3, SPTY2D1, SRI, SUMO3, SUPT5H, SYNE1, SYNE2, TBC1D2B, TBC1D9, TENT5C, TEP1, TEX101, TFB1M, TFEC, TLL2, TM4SF18, TMEM176A, TMEM176B, TMEM202, TMEM64, TNNT3, TNPO2, TNS2, TOPAZ1, TRAF6, TRAM1L1, TRIR, TRPC4, TRPM1, TRRAP, UCP1, UEVLD, UQCRB, USP35, VAPA, VEPH1, VN1R4, VTCN1, WDR83, XAGE2, XKR5, ZFR, ZFYVE1, ZKSCAN7, ZNF132, ZNF282, ZNF324, ZNF326, ZNF398, ZNF581, ZNF582, ZNF583, ZNF584, ZNF667, ZNF705D, ZNF786, ZP4, ZW10
